Source: Rummagene, which extracts columns of genes from supplementary tables. Genes are given as human symbols even where the study used another organism, and not in the table's order.

Genes (205): ABCD2 ABO ACADM ADAM17 ADH1B ADH1C ADH5 ADK AHCY AKR1C1 AKT1 AKT2 ALDH2 ALDOA ANXA5 APCS APOA2 APRT ARF1 ARHGAP1 ARSA ATOX1 AURKA AZGP1 BACE1 BAG1 BCAT2 BHMT BIRC7 BLVRB BMP7 BRAF BST1 C1R C1S C8G CASP3 CASP7 CBR1 CCL5 CCNA2 CCNT1 CD1A CD209 CDC42 CDK2 CDK6 CFB CHEK1 CHIT1 CLK1 CLPP CMA1 CSK CSNK2A1 CTSF CTSV CYP21A2 DAPK1 DCK DDX6 DHFR DPEP1 DPP4 EGFR EPHA2 EPHB4 ERBB4 ESR1 ESR2 ESRRG FABP4 FABP5 FCAR FDPS FGFR1 FHIT FNTA GALE GALK1 GM2A GNPDA1 GSK3B GSR GSTA1 GSTM1 GSTM2 GSTT2 HADH HCK HDAC8 HEXB HINT1 HK1 HNF4G HPN HSD11B1 HSD17B1 HSP90AB1 ICAM2 IGF1R IL2 IMPA1 INSR ISG20 ITK JAK2 JAK3 KIF11 KIT LCK LDHB LYZ MAN1B1 MAPK14 MAPKAPK2 MDM2 MET MIF MMP1 MMP12 MMP13 MMP2 MMP3 MMP7 MMP8 MMP9 MTAP MTHFD1 NCS1 NMNAT1 NOS2 NOS3 NPR3 NQO1 NQO2 NR1H2 NR1H3 NR1H4 NR3C1 NR3C2 NT5M NUDT9 OTC PADI4 PAK5 PAK6 PARP1 PCK1 PDE3B PDE4B PDE4D PDE5A PDHB PDK2 PDPK1 PIM1 PIMREG PLA2G2A PLK1 PNMT PNPO PPARA PPARD PPARG PPCDC PPIA PRG4 PRKACA PYGL RAB5A RAC2 REG1A RHEB RHOA RNASE3 RNASE4 RTN4R RXRA SEC14L2 SERPINA1 SETD7 SHBG SOD2 SPAG1 SRC SRM ST14 STS SULT2A1 TGM2 TGM3 THRA THRB TK1 TNK2 TNNC1 TPH1 TRAPPC3 TREM1 TYRP1 UCK2 XIAP YARS1 ZAP70
Column: RA-008-C8RA03124J-s001.xlsx-Sheet1-293_targets_of_PharmMapper_Homo_sapiens

Genes (132): ABCB1 ABL1 ABO ADRB2 AKR1B1 AKT1 ALDH2 ALOX5 APP ASGR1 ATP5F1A ATP5F1B BACE1 BCR CA1 CA12 CA13 CA14 CA2 CA3 CA4 CA5A CA5B CA6 CA7 CA9 CALM3 CASP3 CD38 CHEK1 CHRNA2 CHRNA3 CHRNA4 CHRNB1 CHRNB2 CHRNB3 CHRNB4 CISD1 CSNK2A1 CTSL CYC1 CYP11B1 CYP11B2 CYP19A1 CYP1A1 CYP1A2 CYP1B1 CYP2B6 CYP2C19 CYP2C9 CYP2D6 CYP3A4 CYSLTR1 CYSLTR2 DRD2 DUSP3 EGFR ERBB2 ESR1 ESR2 ETFDH FABP4 GRM4 GRM5 HSD17B1 HSD17B2 HSP90AA1 KCNH2 KLF5 LCK LGALS3 LTA4H MAOA MAOB MYLK NFKB1 NOD2 NQO1 NQO2 ODC1 P2RY12 PDGFRA PDGFRB POFUT3 PRKCA PTGS1 PTGS2 PTPN1 PTPN12 PTPN22 PTPN7 PYGB RELA S1PR1 SDHA SDHB SDHC SDHD SELE SELP SENP6 SENP7 SENP8 SIGMAR1 SIRT1 SLC5A1 SLC5A2 SLC6A2 SOAT2 STK33 STS SULT1B1 SYK TERT TOP1 TOP2A TTR TUBB TUBB1 TUBB3 TUBB4B TUBB8 TYR UBE2N UQCR10 UQCRC1 UQCRC2 UQCRFS1 UQCRH UQCRQ XBP1 XDH
Column: RA-008-C8RA03124J-s001.xlsx-Sheet1-135_targets_of_ChemMapper_Homo_sapiens

Genes (15): ABO AKT1 ALDH2 BACE1 CASP3 CSNK2A1 EGFR ESR1 ESR2 FABP4 HSD17B1 LCK NQO1 NQO2 STS
Column: RA-008-C8RA03124J.nxml--Target_gene
Caption: potentially protein targets overlapped in both sets of results were selected for further analysis (**Table 2**)  Potentially drug targets of PD identified by PharmMapper and ChemMapperEGFRSTSHSD17B1ESR1ESR2AKT1CASP3CSNK2A1BACE1LCKALDH2FABP4NQO1ABONQO2

Paper: PMC9080635
